Paper: PMC12008642
Source: Rummagene, which extracts columns of genes from supplementary tables. Genes are given as human symbols even where the study used another organism, and not in the table's order.

Column: main.nxml-Table_1-Hormones
Genes (7): PLOD1, MCAT, TBXT, VIP, PRL, SLC10A4, BRD2
